Paper: PMC10956054
Source: Rummagene, which extracts columns of genes from supplementary tables. Genes are given as human symbols even where the study used another organism, and not in the table's order.

Column: mmc1.docx-0-Enzyme
Genes (6): ACER1, ACER2, ACER3, ASAH1, FAAH, NAAA
